Paper: PMC11882939 (part 4 of 4)
Source: Rummagene, which extracts columns of genes from supplementary tables. Genes are given as human symbols even where the study used another organism, and not in the table's order.

Column: 42003_2025_7842_MOESM4_ESM.xlsx-RI_sgRBPMS-2-geneSymbol
Genes (2478): AAAS, AACS, AAMP, AARS1, AASS, ABCA2, ABCA7, ABCB6, ABCB8, ABCC10, ABCC3, ABCC5, ABCD4, ABCF3, ABCG1, ABCG4, ABHD11, ABHD14A-ACY1, ABHD14B, ABHD16A, ABHD17A, ABHD4, ABL2, ABTB1, ACAA1, ACAD10, ACAD11, ACAD8, ACAD9, ACADVL, ACBD4, ACCS, ACD, ACP2, ACP6, ACTB, ACTG1, ACTMAP, ACTR10, ACTR1B, ACTR3, ACVR2B, ACY1, ADA, ADAM17, ADAM32, ADAMTS1, ADAMTS7, ADAR, ADARB1, ADCK5, ADCY3, ADCY6, ADD1, ADGRB2, ADGRE5, ADGRF1, ADHFE1, ADM, ADSL, AEBP1, AFTPH, AGER, AHCY, AIFM1, AIM2, AIMP1, AK2, AKAP8L, AKIP1, AKNA, AKR1B1, AKR1C1, AKR1C2, AKT1, AKT2, ALAD, ALDH16A1, ALDH1L1, ALDH3A2, ALDH3B1, ALDH4A1, ALG10, ALG9, ALKBH2, ALKBH6, ALOX15, ALPK1, ALS2CL, AMBRA1, AMD1, AMDHD2, AMT, AMZ2, ANAPC5, ANK3, ANKHD1-EIF4EBP3, ANKLE1, ANKRD11, ANKRD13B, ANKRD13D, ANKRD28, ANKRD36B, ANKRD52, ANKRD54, ANKS3, ANKZF1, ANO1, ANO7, ANO9, ANXA4, ANXA5, AP1G1, AP1G2, AP1M2, AP3B2, AP3D1, AP4M1, AP5Z1, APAF1, APBA3, APBB1, APBB3, APC2, APEH, APEX1, APOL3, APTX, AQP3, AQR, ARAF, ARAP1, ARAP3, ARF1, ARF5, ARFGAP1, ARFRP1, ARGLU1, ARHGAP21, ARHGAP23, ARHGAP26, ARHGAP27, ARHGAP30, ARHGAP32, ARHGAP33, ARHGAP35, ARHGAP4, ARHGAP45, ARHGDIA, ARHGEF1, ARHGEF16, ARHGEF18, ARHGEF39, ARHGEF4, ARHGEF40, ARID1A, ARID5A, ARL16, ARL2, ARL6IP4, ARL8A, ARMC10, ARMCX4, ARPC3, ARRDC1, ARSA, ARSJ, ARTN, ASAH1, ASB13, ASCC2, ASIC3, ASL, ASPSCR1, ASTE1, ASXL1, ATAD3A, ATAD3B, ATAT1, ATF3, ATG13, ATG16L1, ATG16L2, ATG3, ATG4B, ATG4D, ATOSB, ATP13A1, ATP13A2, ATP1A3, ATP5F1D, ATP5MC1, ATP5PO, ATP6AP2, ATP6V0B, ATP7B, ATPAF2, ATR, ATRIP, ATRX, ATXN2L, ATXN7L2, AUP1, AVIL, AXIN1, AZIN2, B2M, B3GALNT1, B4GALNT1, B4GALNT3, B4GALNT4, B4GALT3, B9D1, BAP1, BAX, BAZ2A, BBS1, BBS2, BCAM, BCKDHA, BCKDK, BCL2L11, BCL3, BCLAF1, BCS1L, BDH2, BDNF, BECN1, BEST1, BHLHE40, BICD2, BICDL2, BID, BIRC2, BIRC5, BLTP2, BLVRB, BMAL1, BMI1, BPHL, BRAF, BRAT1, BRD2, BRD9, BRF1, BRMS1, BRPF1, BSDC1, BTBD3, BTF3, BTN3A1, BTN3A2, BTN3A3, BUD23, C12orf56, C14orf93, C19orf33, C19orf47, C1D, C1R, C1orf159, C1orf174, C1orf35, C21orf58, C2CD2L, C6orf136, C8orf33, C8orf58, C9orf72, CACNA2D3, CACNB3, CACNB4, CACTIN, CAD, CALB1, CALCOCO1, CALM3, CAMK1, CAMK2B, CAMKV, CANT1, CAPG, CAPN1, CAPN10, CAPN12, CAPN2, CAPRIN2, CAPZB, CARD14, CARD19, CARD8, CARD9, CARM1, CARNS1, CARS1, CARS2, CASC3, CASKIN2, CASP1, CASP2, CAST, CATSPER2, CBARP, CBLB, CC2D1B, CC2D2A, CCAR2, CCDC125, CCDC136, CCDC14, CCDC150, CCDC157, CCDC159, CCDC17, CCDC180, CCDC24, CCDC28B, CCDC57, CCDC78, CCDC82, CCDC88A, CCDC90B, CCDC9B, CCER2, CCHCR1, CCN1, CCNB2, CCNDBP1, CCNJL, CCNK, CCNL2, CCS, CCT8, CD151, CD164, CD22, CD247, CD274, CD276, CD37, CD46, CD55, CD82, CD9, CDC23, CDC37, CDC40, CDC42SE1, CDCA2, CDCA3, CDCA5, CDCA7, CDIN1, CDIPT, CDK10, CDK11A, CDK16, CDK18, CDK2, CDK20, CDK4, CDK5RAP3, CELSR1, CELSR2, CELSR3, CENATAC, CENPT, CENPV, CENPX, CEP104, CEP120, CEP128, CEP131, CEP164, CEP170, CEP192, CEP290, CEP350, CEP83, CEP95, CERS2, CERT1, CETN2, CFAP119, CFAP20, CFAP298, CFAP298-TCP10L, CFAP410, CFAP69, CFB, CFH, CHCHD5, CHCHD7, CHD2, CHD4, CHD6, CHD8, CHD9, CHID1, CHKB, CHMP1A, CHMP2A, CHTF18, CHTOP, CIAO1, CIAO3, CIITA, CIRBP, CIZ1, CKAP2L, CKB, CLCN2, CLCN3, CLCN7, CLEC16A, CLEC2D, CLIC3, CLK1, CLK3, CLK4, CLMN, CLN3, CLPP, CLPTM1L, CLTCL1, CLUH, CMTM4, CNBP, CNKSR1, CNKSR2, CNNM3, CNOT3, CNPPD1, CNST, CNTRL, CNTROB, COASY, COCH, COG2, COG4, COL1A1, COL4A1, COL7A1, COL9A2, COL9A3, COMMD3, COMMD4, COMMD7, COMTD1, COP1, COPA, COPG1, COPS3, COPS5, COPS6, COQ10A, COQ6, COQ8A, COQ8B, CORO1A, COX4I1, COX7C, CPLANE1, CPNE1, CPNE2, CPNE3, CPNE9, CPSF1, CPSF7, CPT1B, CPT1C, CRACR2B, CRB3, CREB3, CREB3L4, CREBRF, CREBZF, CRELD1, CRIP2, CRTC2, CSAG1, CSF1, CSF1R, CSF3, CSK, CSNK1D, CSNK1G2, CSNK2A1, CSRP1, CSTPP1, CTC1, CTCF, CTDNEP1, CTNNB1, CTPS1, CTSA, CTSF, CTU2, CUEDC1, CUL7, CUL9, CUTA, CWC15, CWC25, CXCL2, CXCL3, CXXC1, CXorf38, CYB5A, CYB5D1, CYB5R1, CYB5R5, CYBA, CYP1A1, CYP27B1, CYP4V2, CYP51A1, CYTH2, DALRD3, DAP3, DAPK1, DARS2, DAXX, DAZAP2, DBF4B, DBN1, DBNL, DCAF11, DCAF13, DCAF15, DCDC1, DCTN1, DCTN2, DCUN1D4, DCXR, DDB2, DDIT3, DDR1, DDX11, DDX17, DDX19A, DDX23, DDX24, DDX27, DDX39A, DDX39B, DDX3X, DDX41, DDX46, DDX47, DDX5, DDX51, DDX52, DDX55, DDX56, DECR2, DEDD, DENND2B, DENND4B, DENND4C, DENND5A, DENND6B, DEPDC1, DERL2, DERL3, DET1, DFFB, DGAT1, DGCR2, DGCR8, DGKA, DGKZ, DHPS, DHRS1, DHRS12, DHRS2, DHRS4L2, DHX37, DHX38, DHX57, DHX8, DHX9, DISP1, DKC1, DLG1, DLG3, DLG4, DMAP1, DMKN, DMTN, DNAJA3, DNAJB12, DNAJB2, DNAJC11, DNAJC2, DNAJC4, DNAJC7, DNASE1, DNHD1, DNM1, DNMT1, DOCK6, DOCK9, DPAGT1, DPF1, DPH1, DPH7, DPM2, DPP3, DPP7, DPP9, DPY19L3, DRAP1, DRC12, DRC4, DRG2, DSN1, DTX3, DUS1L, DUS3L, DUS4L-BCAP29, DVL1, DVL2, DVL3, DXO, DYNC1H1, DYNC1I2, DYNC1LI1, DYNC2H1, DYNLL1, DYRK1B, DZIP3, E2F4, E2F5, E4F1, ECH1, ECHDC2, ECI2, ECM1, ECSIT, EDAR, EDC4, EDRF1, EED, EEF1A1, EEF1D, EEF2KMT, EEIG1, EFCAB14, EFCAB7, EFEMP1, EFEMP2, EFHC1, EFNA1, EFS, EFTUD2, EGFL8, EGLN2, EGR2, EHMT1, EHMT2, EIF1, EIF2A, EIF2AK4, EIF2B4, EIF2B5, EIF3B, EIF3D, EIF3G, EIF3M, EIF4A1, EIF4A2, EIF4G1, EIF4G2, EIF5, EIF5A, EIF6, ELAC2, ELF3, ELF4, ELMO2, ELMOD3, ELOB, ELOVL1, ELP1, ELP5, EMD, EME1, EME2, EMG1, EML2, EML3, ENDOV, ENO2, ENOSF1, EOGT, EPB41L2, EPC1, EPCAM, EPHA1, EPHB6, EPN3, EPOR, EPS8L1, EPS8L2, ERBB2, ERBB3, ERCC2, ERCC3, ERI1, ERLIN1, ERLIN2, ESPL1, ESPN, ESRP2, ESYT1, ESYT3, ETHE1, ETV4, EWSR1, EXOC3, EXOC3L1, EXOC7, EXOSC10, EXOSC2, EXOSC8, EXOSC9, EZH2, F11R, F12, FAAH, FADS3, FAF2, FAH, FAHD2A, FAHD2B, FAM111A, FAM133B, FAM135A, FAM219B, FAM241B, FAM3A, FAM50A, FAM76B, FAN1, FANCA, FANCG, FANCI, FANK1, FARSA, FASTK, FASTKD3, FASTKD4, FBF1, FBL, FBRSL1, FBXL15, FBXL6, FBXL8, FBXO27, FBXO8, FBXO9, FBXW10B, FBXW5, FCGRT, FCHSD1, FCSK, FDX2, FDXR, FGD2, FGD3, FGFR1, FHIP2B, FIBP, FIG4, FKBP1A, FKBP2, FKRP, FLAD1, FLII, FLNB, FLOT1, FMNL1, FN1, FNBP1L, FNDC4, FNTA, FRMD5, FSAF1, FSCN2, FSTL3, FTH1, FTSJ1, FTSJ3, FUS, FXR1, FXYD3, FXYD5, FZD6, FZR1, G6PC3, GABARAPL1, GADD45B, GAK, GALE, GALT, GAPDH, GARRE1, GARS1, GATD3, GBA1, GBA2, GBGT1, GBP1, GBP2, GBP3, GCA, GCDH, GDAP1, GDI1, GDI2, GDPD3, GET4, GFUS, GGA2, GGA3, GGH, GGNBP2, GIGYF1, GINS4, GIT1, GLA, GLG1, GLI2, GLYCTK, GLYR1, GMFG, GMIP, GMPPA, GMPPB, GMPR2, GNAS, GNB2, GNL3, GNPTG, GOLGA2, GOLGA8A, GON4L, GORASP1, GPAA1, GPAT3, GPAT4, GPATCH2L, GPATCH4, GPC1, GPD2, GPS1, GPS2, GRB7, GRHL1, GRHL2, GRINA, GRK2, GRN, GRSF1, GSAP, GSDMB, GSDMD, GSS, GSTK1, GSTP1, GSTZ1, GTF2F1, GTF2H2, GTF2H2C, GTF2H4, GTF3C1, GTF3C2, GTPBP2, GTPBP3, GTPBP4, GUK1, H2AZ1, H3-3B, HACL2, HADH, HADHA, HAGHL, HARS1, HARS2, HAT1, HAUS3, HAUS5, HAUS7, HAX1, HCFC1R1, HCN3, HDAC1, HDAC10, HDAC3, HDAC6, HDAC7, HDAC8, HDGF, HDLBP, HECTD3, HELLS, HELZ2, HEMK1, HEMK2, HERC5, HERPUD2, HEXA, HEXD, HEY1, HFE, HGS, HID1, HINT1, HIP1R, HIRIP3, HK1, HLA-A, HLA-B, HLA-DMA, HLA-DOB, HMBS, HMG20B, HMGA1, HMGN1, HMGN2, HMGXB3, HNRNPA1, HNRNPC, HNRNPH1, HNRNPH3, HNRNPL, HNRNPLL, HNRNPM, HNRNPU, HOOK2, HPS4, HRAS, HSD11B1L, HSD17B2, HSD17B4, HSDL1, HSF1, HSF4, HSP90B1, HSPA9, HSPE1, HSPG2, HSPH1, HTRA2, HTT, HYOU1, HYPK, IBTK, ICOSLG, IDH3A, IDH3B, IDI1, IFI16, IFI30, IFI44, IFRD2, IFT122, IFT140, IFT172, IFT22, IFT27, IFT43, IFT80, IFT88, IGF2R, IGSF9, IKBKB, IL11RA, IL12A, IL17RB, IL17RC, IL1B, IL32, IL6, ILF2, ILF3, ILK, ILKAP, IMP4, IMPDH2, INF2, ING4, INO80E, INPP5J, INPPL1, INTS11, INTS15, INTS3, INTS6, INTS6L, INTS8, INVS, IPO4, IQCC, IQCE, IQCK, IQGAP3, IRAK1, IRF3, IRF5, IRF7, IRF9, ISCU, ISYNA1, ITGA2B, ITGA3, ITGA5, ITGB1BP1, ITGB4, ITGB6, ITIH4, ITPRID2, ITSN1, ITSN2, IZUMO4, JAG1, JAK1, JMJD7-PLA2G4B, JMJD8, JTB, KAT6B, KAT8, KATNB1, KAZN, KCNAB2, KCNAB3, KCNN4, KDM2B, KDM3A, KDM3B, KDM5B, KDM5C, KDM6A, KDM8, KHDC4, KIAA1217, KIAA1671, KIF22, KIF2A, KIFBP, KIFC2, KIZ, KLC2, KLF4, KLF8, KLHDC2, KLHDC4, KLHDC9, KLHL21, KLK1, KLK5, KMT2D, KMT5C, KRABD2, KRI1, KRIT1, KRT13, KRT15, KRT17, KRT18, KRT5, KRT6A, KRT8, KRT80, KRTCAP2, KTN1, L3MBTL1, L3MBTL2, LAIR1, LAMA1, LAMB2, LAMP1, LARGE2, LARP1B, LARS1, LAT, LCK, LCN2, LCOR, LDAH, LDLRAP1, LEMD2, LEMD3, LFNG, LGALS1, LGALS9, LIG3, LIMD2, LIME1, LIN37, LLGL1, LLGL2, LMAN1L, LMF2, LMLN, LMNA, LMNTD2, LMO2, LOC102724594, LONP1, LPCAT3, LPCAT4, LRAT, LRCH4, LRP1, LRP8, LRRC41, LRRC57, LRSAM1, LRTOMT, LRWD1, LSM7, LSR, LSS, LTA4H, LTBR, LTC4S, LUC7L, LYPD3, LYPLA2, LYRM9, LZTR1, LZTS3, MACF1, MAD2L2, MAEA, MAF1, MAGED1, MAGED2, MAGED4, MAGIX, MAGOHB, MAMDC4, MAN2A2, MAN2B1, MAN2C1, MANBA, MANSC1, MAP2K2, MAP2K7, MAP3K1, MAP3K12, MAP3K14, MAP3K6, MAP3K7, MAP4K1, MAP4K2, MAP7D1, MAPK10, MAPK12, MAPK7, MAPK8IP3, MAPKBP1, MARCHF6, MARF1, MARS1, MAT2A, MAT2B, MATR3, MAU2, MBD1, MBD6, MBNL2, MBP, MCAM, MCM10, MCM3AP, MCM7, MCMDC2, MCOLN1, MCRIP1, MCRIP2, MCRS1, MDK, MDP1, MECR, MED1, MED12, MED13L, MED15, MED16, MED17, MED23, MED25, MED8, MEGF6, MEN1, METTL17, METTL23, METTL25B, METTL3, METTL4, METTL5, MFAP2, MFF, MFN1, MFN2, MFSD12, MFSD2A, MFSD8, MGAT4B, MIB2, MICAL1, MICAL2, MICALL2, MICU2, MIF4GD, MIIP, MINK1, MITD1, MKNK2, MKRN1, MLF2, MLKL, MLST8, MLX, MLXIP, MLXIPL, MMAB, MMP11, MMS19, MMS22L, MNMIP1, MOB2, MOCS2, MOGS, MOK, MORF4L1, MOSPD3, MOV10, MPDU1, MPDZ, MPHOSPH8, MPPE1, MPV17, MRNIP, MROH1, MROH6, MRPL2, MRPL20, MRPL23, MRPL28, MRPL4, MRPL49, MRPL52, MRPL55, MRPS18A, MRPS22, MRPS24, MRRF, MSH5, MSL1, MSL3, MSRB1, MSTO1, MT1X, MT2A, MTA1, MTA2, MTCH1, MTF2, MTG1, MTHFD1, MTHFR, MTMR11, MTMR2, MTO1, MTUS1, MTX1, MUS81, MUTYH, MVD, MXD3, MYBBP1A, MYD88, MYL6, MYL6B, MYO15B, MYO18A, MYO9A, MYO9B, MYRF, MYSM1, MZF1, N4BP2L2, NAA10, NAA25, NAA40, NAALAD2, NABP1, NABP2, NACA, NADSYN1, NAGK, NAGPA, NAGS, NAPA, NAPEPLD, NAPRT, NARF, NARS1, NAT9, NBEAL2, NBPF26, NBPF9, NCAPD2, NCAPG2, NCAPH2, NCF1, NCK1, NCKIPSD, NCLN, NCOR2, NDEL1, NDRG2, NDRG4, NDUFA10, NDUFA11, NDUFAF7, NDUFB10, NDUFS2, NDUFS3, NDUFS7, NDUFV1, NECAB3, NECAP1, NECAP2, NEDD1, NEDD4L, NEIL1, NEIL2, NEK1, NEK8, NEK9, NELFCD, NELFE, NEMF, NEURL4, NF1, NF2, NFATC4, NFE2L1, NFKB2, NFKBIA, NFKBID, NFKBIZ, NGDN, NGLY1, NICN1, NID2, NIP7, NISCH, NIT1, NIT2, NKIRAS2, NKTR, NLK, NLRC5, NME3, NME4, NMRAL1, NMRK1, NNT, NOC3L, NOL11, NOL3, NOL8, NOMO1, NOMO2, NONO, NOP16, NOP2, NOP53, NOP56, NOSIP, NOTCH4, NPAS2, NPC1, NPEPL1, NPEPPS, NPHP1, NPHP3, NPHP4, NPIPA1, NPIPB4, NPR2, NPRL2, NR1H2, NR1H3, NR2C1, NR2C2, NRBP2, NSD1, NSMAF, NSMCE1, NSMF, NSUN5, NT5C, NT5C2, NT5C3B, NT5DC2, NUBP2, NUCB1, NUCLEOLIN, NUDT17, NUDT22, NUDT5, NUDT6, NUDT8, NUMA1, NUP160, NUP35, NUP54, NUP62, NUP85, NUP88, NXF1, OAZ1, OBSL1, OCEL1, OCIAD2, ODAD1, OGFOD2, OGG1, OGT, ORAI1, ORC2, ORMDL1, OS9, OSBPL2, OSBPL7, OSGEPL1, OST4, OTUB1, OTUD5, OVGP1, OXA1L, OXSM, P2RX4, P3H1, P3H3, P4HA2, P4HTM, PA2G4, PABIR3, PABPC1, PABPC4, PACS2, PADI2, PAF1, PAK6, PAN2, PAQR6, PARN, PARP1, PARP10, PARP9, PAWR, PAX6, PAXX, PBXIP1, PCBP2, PCBP4, PCCB, PCK2, PCNX2, PCSK4, PCSK7, PCYT1A, PCYT2, PDCD2L, PDCD6, PDE4DIP, PDGFC, PDHB, PDLIM4, PDPR, PDXDC1, PDZD11, PDZD7, PEAR1, PELP1, PER1, PER3, PEX1, PFAS, PFDN5, PFKL, PFKM, PGAP1, PGAP2, PGAP3, PGGHG, PHAF1, PHB2, PHC1, PHF1, PHF12, PHF19, PHF20L1, PHF7, PHGDH, PHIP, PHKG2, PHLDB1, PHPT1, PI4KA, PIANP, PIAS3, PICK1, PIDD1, PIEZO1, PIGA, PIGH, PIGO, PIGQ, PIGS, PIGT, PIGV, PIH1D1, PIK3C2B, PIK3CA, PILRB, PIN1, PINK1, PIP4K2C, PIP4P1, PIP5KL1, PISD, PITPNM1, PITRM1, PKD1, PKD2, PKN1, PKP3, PLA2G4B, PLAGL1, PLCB2, PLCD1, PLD2, PLD3, PLEKHA1, PLEKHG3, PLEKHG5, PLEKHH2, PLEKHJ1, PLEKHM2, PLEKHN1, PLK2, PLK3, PLOD3, PLPBP, PLPP5, PLPPR3, PLSCR1, PLSCR3, PLXNB1, PLXNB2, PLXNB3, PMEL, PML, PMM1, PMM2, PMPCA, PNCK, PNISR, PNKP, PNP, PNPLA2, PNPLA6, PNPO, PNPT1, PODXL, POFUT2, POGLUT2, POGZ, POLD1, POLE3, POLG, POLK, POLM, POLR1C, POLR2E, POLR2G, POLR2I, POLR2J3, POLR3C, POLR3GL, POLRMT, POMGNT1, POMT1, POMT2, POMZP3, POP5, POR, PORCN, POT1, PPIA, PPIE, PPIL2, PPM1F, PPM1M, PPME1, PPOX, PPP1CA, PPP1R12C, PPP1R16A, PPP1R35, PPP1R8, PPP2CB, PPP2R1B, PPP2R2A, PPP2R2B, PPP2R2D, PPP2R3B, PPP2R5D, PPP4C, PPP5C, PPT1, PQBP1, PRB3, PRC1, PRDM5, PREB, PRG2, PRICKLE3, PRICKLE4, PRIM1, PRKAG1, PRKAG2, PRKCSH, PRMT2, PRMT5, PROSER3, PRP4K, PRPF31, PRPF38B, PRPF39, PRPF40B, PRR11, PRR14, PRR29, PRR5, PRRC2A, PRRG2, PRRT2, PRRT3, PRX, PSD4, PSMA1, PSMA4, PSMB10, PSMB4, PSMB8, PSMC1, PSMC3IP, PSMC4, PSMC5, PSMD10, PSMD11, PSMD12, PSMD13, PSMD2, PSMD4, PSMD8, PSME1, PSME2, PSRC1, PTBP1, PTBP2, PTCD3, PTCH1, PTDSS2, PTGES2, PTGS2, PTK7, PTMA, PTP4A3, PTPN18, PTPN21, PTPN6, PTPRF, PTPRM, PTPRS, PTPRZ1, PTTG1, PWWP3A, PXDN, PYCR1, QARS1, QKI, QRICH1, QSER1, QTRT1, R3HCC1, RAB11FIP1, RAB15, RAB24, RAB26, RAB34, RAB37, RAB3IP, RAB43, RAB4B, RAB7A, RABEPK, RABGGTA, RABGGTB, RABL6, RACK1, RAD23A, RAD50, RAD51D, RAD52, RAD54L2, RAD9A, RALGAPA1, RALGDS, RAN, RANBP1, RANBP3, RANGRF, RAPGEF3, RASSF4, RASSF7, RAVER1, RBBP7, RBCK1, RBM25, RBM3, RBM33, RBM39, RBM41, RBM45, RBM5, RBM6, RBM8A, RBMX, RC3H2, RCCD1, RCHY1, REC8, RELA, RELB, RELL2, RELT, REPS1, REST, RETREG2, REV1, REX1BD, REXO2, RFC5, RFNG, RFX5, RGL2, RGL3, RGL4, RGP1, RGS12, RGS2, RHBDF1, RHBDF2, RHOC, RHOT2, RHPN1, RIN3, RIOK1, RIOK3, RIPOR1, RLIG1, RMC1, RMDN3, RMND5B, RMP64, RNASEH2A, RNASEH2B, RNASEH2C, RNASEK, RNF10, RNF103, RNF123, RNF126, RNF167, RNF207, RNF213, RNF214, RNF215, RNF220, RNF39, RNF40, RNF44, RNH1, RNPC3, RNPEPL1, ROMO1, RPAIN, RPAP1, RPGR, RPL10, RPL10A, RPL11, RPL13, RPL13A, RPL14, RPL17, RPL18, RPL18A, RPL19, RPL23, RPL28, RPL3, RPL30, RPL31, RPL37A, RPL38, RPL4, RPL7A, RPL8, RPL9, RPLP0, RPLP1, RPP21, RPP30, RPRD1A, RPS10, RPS11, RPS13, RPS15, RPS15A, RPS16, RPS17, RPS18, RPS2, RPS20, RPS23, RPS26, RPS27, RPS27A, RPS27L, RPS28, RPS3, RPS4X, RPS6KB1, RPS6KB2, RPS7, RPS9, RPSA, RRAS, RREB1, RRM2, RRP12, RRP8, RSKR, RSRC2, RSRP1, RTF2, RTTN, RUFY1, RUSC1, RUVBL2, RWDD2B, S100A13, SAFB, SAMD4A, SAMD8, SAMD9L, SAMHD1, SAP30BP, SARM1, SART1, SASS6, SAT2, SBF1, SBNO2, SCAMP2, SCARB1, SCARB2, SCART1, SCEL, SCHIP1, SCLY, SCNN1D, SCRIB, SCRN2, SCYL1, SDC3, SDK1, SEC13, SEC14L1, SEC14L2, SEC24C, SEC31B, SELENOS, SEMA3B, SEMA4B, SEPTIN3, SEPTIN4, SEPTIN5, SEPTIN7, SERAC1, SETD4, SETD5, SETD6, SETDB1, SETMAR, SF1, SF3A2, SF3B1, SFI1, SFT2D1, SGCE, SGK1, SGSM2, SGSM3, SH2D3A, SH3BP2, SH3TC1, SH3TC2, SHFL, SHISA5, SHKBP1, SHMT2, SHPRH, SIGMAR1, SIMC1, SIPA1, SIPA1L1, SIRT6, SIRT7, SKIC2, SKIL, SLAIN2, SLC10A3, SLC12A4, SLC12A6, SLC16A3, SLC20A1, SLC22A5, SLC25A1, SLC25A11, SLC25A3, SLC25A30, SLC25A37, SLC25A39, SLC25A45, SLC26A6, SLC27A1, SLC29A1, SLC2A1, SLC2A11, SLC2A4RG, SLC2A6, SLC33A1, SLC33A2, SLC35A5, SLC35B1, SLC35H1, SLC37A4, SLC38A7, SLC39A10, SLC39A9, SLC3A2, SLC41A3, SLC44A1, SLC44A2, SLC48A1, SLC4A11, SLC50A1, SLC52A2, SLC52A3, SLC5A6, SLC66A1, SLC75A1, SLC7A6, SLC7A6OS, SLC9A6, SLU7, SLX4, SMAD3, SMARCA1, SMARCB1, SMARCC2, SMARCD3, SMARCE1, SMC4, SMIM15, SMOX, SMPD4, SMTN, SMYD2, SNAP23, SNRNP25, SNRNP48, SNRPA1, SNRPE, SNX15, SNX16, SNX17, SNX21, SNX22, SNX27, SOCS2, SOD2, SORBS3, SORD, SPACA6, SPAG4, SPAG5, SPAG7, SPAG8, SPATA20, SPATA7, SPDYE5, SPECC1L, SPEF1, SPEF2, SPEG, SPG7, SPHK1, SPIN3, SPINT2, SPOCD1, SPRYD3, SPSB3, SPTAN1, SRA1, SREBF1, SREK1, SRP14, SRRM1, SRRM2, SRSF1, SRSF2, SRSF4, SRSF5, SRSF7, SSB, SSBP4, SSH3, SSR2, SSR4, SSRP1, SSX2IP, ST3GAL1, ST7L, STARD3, STARD3NL, STARD5, STARD9, STAT2, STAT5B, STAT6, STEAP2, STIL, STING1, STK11, STK16, STK40, STMN1, STOML2, STRADA, STRIP1, STRN4, STUB1, STX10, STX16, STX18, STX4, STXBP2, SUGP2, SULF2, SUN1, SUN2, SUOX, SUPT6H, SUPT7L, SYMPK, SYNE1, SYNE2, SYNE4, SYNM, SYT8, SYTL1, SYTL3, SYVN1, SZT2, TAB3, TACO1, TAF15, TAF1C, TAF1D, TAF6, TAF9B, TAMM41, TANC1, TAP1, TARDBP, TASOR2, TATDN1, TBC1D10A, TBC1D20, TBC1D25, TBCA, TBCE, TBK1, TBL3, TCAIM, TCEA2, TCEAL4, TCF25, TCF3, TCF4, TCIRG1, TCOF1, TDG, TDRKH, TECR, TEDC2, TEFM, TEPSIN, TERF2, TFAP2A, TFAP4, TFG, TFPI, TGFB1I1, TGFBI, TGOLN2, THADA, THAP7, THBS1, THOC1, THOC6, THOP1, THUMPD1, TIAL1, TIMCC, TIMELESS, TIMM10B, TIMM17B, TIMM21, TINAGL1, TINF2, TJAP1, TJP2, TKFC, TKT, TLE2, TLN2, TM4SF1, TM7SF2, TMC6, TMED9, TMEM107, TMEM116, TMEM120A, TMEM126B, TMEM132A, TMEM138, TMEM141, TMEM145, TMEM147, TMEM150A, TMEM161A, TMEM169, TMEM175, TMEM184A, TMEM185A, TMEM191B, TMEM191C, TMEM205, TMEM208, TMEM218, TMEM222, TMEM234, TMEM25, TMEM250, TMEM259, TMEM33, TMEM41B, TMEM52, TMEM59L, TMEM79, TMEM80, TMEM8B, TMEM91, TMEM94, TMEM98, TMSB4X, TMTC4, TMUB2, TMX2, TNFAIP2, TNFRSF10B, TNFRSF14, TNFRSF25, TNK1, TNRC6A, TNS1, TNS2, TNS3, TONSL, TOP3B, TOPBP1, TOX4, TP53, TPCN1, TPM1, TPM2, TPM3, TPM4, TPP1, TPP2, TPR, TPT1, TRA2A, TRABD, TRAF4, TRAPPC11, TRAPPC2L, TRAPPC4, TRAPPC6B, TREX1, TRIM16, TRIM2, TRIM21, TRIM22, TRIM27, TRIM28, TRIM31, TRIM33, TRIM41, TRIM45, TRIM6, TRIM66, TRIM69, TRIP10, TRIP6, TRMT1, TRMT13, TRMT2B, TRMT6, TRMU, TRNAU1AP, TROAP, TRPM4, TRPM7, TRPS1, TRPT1, TRPV1, TRPV6, TSC1, TSC2, TSEN2, TSEN34, TSEN54, TSLIG2, TSLIG3C, TSNAXIP1, TSPAN1, TSPAN17, TSPAN31, TSPAN4, TSPYL2, TSTD1, TTC14, TTC19, TTC23, TTC3, TTC31, TTC5, TTC8, TTLL3, TTLL6, TUBA1A, TUBA1B, TUBA4A, TUBB6, TUBGCP4, TUBGCP6, TWNK, TXNDC12, TXNIP, TXNRD2, TYMP, U2AF1, U2AF1L4, UAP1L1, UBA5, UBA52, UBC, UBE2D3, UBE2Q1, UBE2T, UBE2V1, UBE3A, UBL5, UBQLN1, UBR1, UBXN1, UBXN11, UBXN4, UBXN6, UCK1, UCKL1, UFD1, UGP2, UHMK1, ULK2, ULK3, UNC119, UNC13D, UNC45A, UNC93B1, UPF1, UQCRC1, UQCRQ, UROD, USE1, USF2, USP11, USP14, USP15, USP16, USP20, USP21, USP34, USP39, USP42, USP5, UVSSA, VAMP1, VARS1, VARS2, VASH2, VAT1, VCP, VDAC2, VEPH1, VIM, VMA12, VPS11, VPS13B, VPS13D, VPS16, VPS26C, VPS28, VPS37A, VPS51, VPS52, WAC, WBP1, WDR11, WDR12, WDR13, WDR19, WDR24, WDR45, WDR46, WDR48, WDR54, WDR55, WDR6, WDR70, WDR73, WDR74, WDR81, WDR83, WDR90, WDR97, WDTC1, WFDC2, WHR1, WHRN, WRAP53, WWP2, XAB2, XBP1, XPNPEP1, XPO1, XPOT, XRCC1, YARS1, YBX3, YDJC, YIF1A, YIF1B, YIPF3, YJU2B, YPEL4, YWHAB, ZBED11, ZBTB17, ZBTB21, ZBTB35, ZC3H11A, ZC3H14, ZC3H18, ZCCHC18, ZCCHC8, ZDHHC12, ZDHHC13, ZDHHC23, ZDHHC4, ZDHHC5, ZFAND1, ZFAND2B, ZFC3H1, ZFP62, ZFP69B, ZFPL1, ZFTA, ZFYVE19, ZFYVE26, ZG16B, ZGPAT, ZKSCAN1, ZMIZ2, ZMYM2, ZMYM3, ZMYM5, ZNF10, ZNF12, ZNF160, ZNF181, ZNF226, ZNF232, ZNF248, ZNF266, ZNF275, ZNF276, ZNF3, ZNF311, ZNF317, ZNF333, ZNF34, ZNF383, ZNF419, ZNF446, ZNF517, ZNF577, ZNF587B, ZNF593, ZNF598, ZNF649, ZNF653, ZNF655, ZNF662, ZNF692, ZNF7, ZNF711, ZNF714, ZNF76, ZNF789, ZNG1A, ZNHIT6, ZSCAN2, ZSCAN21, ZSCAN25, ZSCAN31, ZSWIM7, ZSWIM8, ZSWIM9, ZWINT, ZYX, ZZZ3

Column: 42003_2025_7842_MOESM5_ESM.xlsx-Fig_3f-sgCtrl
Genes (7): ANKRD10, CD46, FN1, HYCC1, MTA1, THOC5, ZNF195

Column: 42003_2025_7842_MOESM5_ESM.xlsx-Fig_4e-Unnamed_0; 42003_2025_7842_MOESM5_ESM.xlsx-Fig_4g-Unnamed_0; 42003_2025_7842_MOESM5_ESM.xlsx-Fig_6f-Unnamed_0
Genes (7): C1QBP, DDX21, HK2, PGK1, PRMT3, RSL1D1, WDR43

Column: 42003_2025_7842_MOESM5_ESM.xlsx-Fig_5d-Unnamed_0
Genes (7): C1QBP, DDX21, HK2, MYC, PGK1, PRMT3, WDR43

Column: 42003_2025_7842_MOESM5_ESM.xlsx-Fig_5f-Unnamed_0
Genes (8): C1QBP, DDX21, HK2, MYC, PGK1, PRMT3, RSL1D1, WDR43
